Paper: PMC5043600
Source: Rummagene, which extracts columns of genes from supplementary tables. Genes are given as human symbols even where the study used another organism, and not in the table's order.

Column: 12864_2016_3115_MOESM2_ESM.xlsx-Table_S1-Unnamed_6
Genes (1522): A2ML1, AACS, AATF, ABCB4, ABCC4, ABCC6, ABHD11, ABHD12, ABHD17B, ABHD18, ABHD2, ABHD3, ABI2, ABL2, ABLIM2, ABR, ACAD8, ACADSB, ACBD6, ACO2, ACOT9, ACOX3, ACOXL, ACSBG1, ACSS3, ACTL8, ACTMAP, ADAD1, ADAM19, ADAMTS9, ADAMTSL1, ADAT1, ADCY3, ADCY5, ADCY9, ADK, AEN, AFF1, AFF3, AFG2A, AGAP1, AGFG1, AGMAT, AJUBA, AK1, AKIP1, AKIRIN1, AKT3, ALDH1A2, ALDH5A1, ALKBH4, ALOX15, AMN1, ANAPC16, ANK3, ANKRD33B, ANKRD6, ANKS4B, ANO10, ANO3, AP5S1, AP5Z1, APEX2, API5, ARAP2, ARCN1, ARFIP2, ARHGAP1, ARHGAP11A, ARHGAP18, ARHGAP26, ARHGEF26, ARID1B, ARIH2, ARK2N, ARL13B, ARL15, ARL6IP4, ARMC10, ARMC2, ARMC8, ARMH4, ARPP19, ASB8, ASH1L, ATAD3C, ATF6, ATF7IP2, ATG10, ATG7, ATL3, ATM, ATOX1, ATP2B4, ATP6V1C1, ATP6V1C2, ATP7A, ATXN2, AUNIP, AURKA, AVEN, AZIN1, B4GALT5, BACH1, BACH2, BAIAP2, BAIAP2L1, BCAS1, BCAS3, BCL10, BCL2L10, BFAR, BICDL1, BIRC6, BIVM, BLCAP, BLOC1S3, BLTP3A, BLTP3B, BMP2K, BMP6, BMPR1B, BMPR2, BRAT1, BRCA1, BRCA2, BRD3OS, BRDT, BRI3BP, BTBD10, BTBD2, BTBD7, BTG4, C12orf43, C14orf119, C19orf67, C1orf174, C1orf210, C22orf39, C2CD3, C2orf69, C3orf49, C4orf50, C5AR1, C5orf22, C6orf52, C6orf89, C9orf78, C9orf85, CA10, CACNA1C, CACNA1D, CACNA2D1, CACNG5, CACNG8, CADPS, CAMK1D, CAND2, CAPN12, CASP9, CATSPERG, CATSPERT, CBX5, CCAR1, CCBE1, CCDC120, CCDC163, CCDC170, CCDC186, CCDC25, CCDC27, CCDC63, CCDC97, CCM2L, CCNB1IP1, CCNYL1, CCP110, CCS, CD36, CD38, CDC40, CDC6, CDCA7L, CDH1, CDH13, CDH17, CDH22, CDK10, CDKL5, CDT1, CEBPZOS, CELA2A, CELF5, CENPH, CENPK, CENPL, CENPP, CENPT, CEP104, CEP120, CEP135, CEP19, CEP20, CEP41, CEP57L1, CEP76, CEP78, CEP97, CFAP251, CFAP299, CFDP1, CHAF1A, CHD3, CHEK1, CHN2, CHODL, CHP1, CHRNA5, CHST12, CHSY1, CHURC1, CIPC, CIRSR, CLCN3, CLCN5, CLDN18, CLEC3A, CLIP2, CLN8, CLPX, CLSPN, CLSTN2, CLUL1, CMC2, CMKLR2, CMTM7, CNDP2, CNNM2, CNOT4, CNST, CNTN5, CNTNAP4, COA8, COG5, COG8, COL22A1, COL4A4, COL6A6, COMMD2, COPA, COPS2, COQ10B, COQ7, CORO2A, COX16, COX19, COX6B2, CPA6, CPED1, CPS1, CPSF2, CRAMP1, CREB1, CREB5, CRIPTO, CRISPLD2, CRK, CRKL, CRPPA, CRTAP, CSGALNACT1, CSNK1G1, CTNNA2, CTNNA3, CTNNBL1, CTNND2, CTSB, CUBN, CUL4B, CUL5, CUX1, CUX2, CWC25, CXCL16, CYB5B, DAGLB, DAND5, DAPP1, DAW1, DBT, DCAF10, DCAF16, DCAF7, DCC, DCDC2, DCHS2, DCLK2, DCP1A, DCP2, DCUN1D3, DCUN1D5, DDI2, DDX10, DDX19A, DDX51, DDX52, DENND4C, DENND5B, DENR, DESI1, DESI2, DET1, DFFA, DGKI, DHFR, DHTKD1, DHX33, DIAPH2, DIP2C, DIS3L, DISP1, DLG2, DLGAP4, DLGAP5, DMAC2L, DMD, DNAAF10, DNAH12, DNAH17, DNAH3, DNAI7, DNAJC16, DNAJC21, DNAJC3, DNAJC5G, DNASE2, DNM1L, DNMBP, DNMT1, DOCK2, DOP1B, DPF3, DRC11, DSN1, DSTYK, DTNBP1, DTWD2, DUSP12, DUSP18, DYM, DYNC2H1, DZIP1, ECT2, EEF1A1, EEF2K, EFCAB10, EFCAB6, EGF, EHBP1, EHMT1, EIF1AX, EIF2AK2, EIF2AK4, EIF2S3, EIF3F, EIF3I, EIF4G3, EIPR1, ELF1, ELK4, ELOC, ELOVL5, ELP3, ELP6, EMC10, EMC3, EML4, EML6, ENDOV, ENG, EOGT, EPB41, EPB41L4A, EPHB1, EPSTI1, ERC1, ERC2, ERCC4, ERO1A, ESR2, ESYT2, ETFDH, EVI5L, EXD3, EXOC3L2, EXOC4, EXOG, EXOSC2, EXOSC5, EXOSC6, EYA2, EYA3, F11R, F13A1, F2RL1, FAAP24, FADS1, FAHD1, FAM107B, FAM117B, FAM135A, FAM135B, FAM161A, FAM168B, FAM177A1, FAM184B, FAM204A, FAM227A, FAM76A, FANCD2, FANCF, FANCL, FANCM, FAR1, FARP2, FBXL13, FBXL18, FBXL20, FBXL7, FBXO27, FBXO34, FBXW12, FCF1, FDFT1, FER, FGD4, FGD6, FGGY, FHIT, FHOD3, FKBP6, FLCN, FLI1, FLYWCH1, FMN1, FMN2, FNBP1, FOCAD, FOXJ3, FOXK2, FOXO1, FOXO3, FOXRED2, FRMD3, FRMD4A, FRRS1L, FSTL5, FUT2, FYRD1, FZD3, FZR1, G3BP1, GABBR2, GABRG3, GAD1, GALNT6, GAN, GAPVD1, GAS2L3, GAS7, GATC, GCAT, GCLM, GCN1, GEMIN5, GFPT1, GGCX, GGT6, GGT7, GIGYF2, GINM1, GINS1, GINS2, GJC1, GKAP1, GLA, GLB1L, GLE1, GLG1, GLIPR1, GLRX3, GLTP, GM2A, GMCL1, GMEB1, GNA14, GNB4, GNG4, GNL3L, GNPTAB, GNS, GOLGA2, GOLGA3, GOLGA5, GOLPH3L, GOSR1, GPATCH2L, GPI, GPLD1, GPM6B, GPR143, GPR158, GPR160, GPR37, GRB7, GREB1, GRHL2, GRHPR, GRIN2B, GRK7, GRM7, GRSF1, GRWD1, GSAP, GSKIP, GSTCD, GTF2E1, GTPBP10, GTSE1, GUCD1, GUCY1A2, GUSB, H6PD, HABP2, HACD2, HAP1, HAUS3, HAUS5, HBP1, HCN4, HDAC9, HENMT1, HERC6, HERPUD2, HES2, HHAT, HIGD1A, HIP1, HIPK3, HJURP, HMCN1, HNRNPM, HOMER1, HOMER2, HOOK3, HP1BP3, HPSE2, HSD17B7, HSDL1, HSDL2, HSF1, HSF4, HSPA9, HUNK, ICA1, ICA1L, ICMT, IDH2, IFT22, IFT38, IFT54, IFT74, IL10RB, IL13RA1, IL15RA, IL16, IL17RA, IL17RD, IL23R, ILDR2, IMMP1L, INIP, INPP4A, INPP4B, INPP5F, INTS7, IPO8, IRAG1, IRAK1BP1, IRAK2, IRGM, ITIH5, ITSN1, IVD, JMJD1C, JMY, JRK, KANK1, KANK2, KAT8, KATNAL1, KATNB1, KCMF1, KCNJ14, KCP, KCTD10, KCTD20, KIAA0319L, KIAA0930, KIAA1191, KIAA1549L, KIAA1671, KIAA1958, KIF11, KIF18B, KIF1B, KIF26B, KIF2A, KIF2C, KIF3B, KIF4A, KLF5, KLHL20, KLHL23, KLHL7, KLHL8, KNL1, KPNA6, KPNA7, KREMEN1, KSR1, L2HGDH, LAMC3, LAPTM4B, LARP7, LARS2, LATS1, LCORL, LDHAL6A, LDLR, LEF1, LETM1, LGMN, LHFPL2, LIAS, LIMA1, LIN28A, LIN52, LIX1, LMLN, LMOD3, LNPK, LONP2, LOXHD1, LPP, LRATD2, LRCH3, LRIG2, LRP1B, LRP6, LRRC28, LRRC47, LRRC4C, LRRC7, LRRC8E, LRRFIP1, LRRFIP2, LSM11, LTBP2, LTO1, LYPD1, LYRM2, LYRM4, LYST, LZIC, MACF1, MAEL, MAF, MAGT1, MAK, MANSC1, MAP3K13, MAP3K15, MAP3K7CL, MAP3K9, MAP4, MAPDA, MARK3, MAST4, MAX, MBOAT2, MCAM, MCC, MCCC2, MCF2L2, MCM4, MCM8, MCOLN2, MCUR1, MDM2, MDM4, MED13, MED18, MED27, MED28, MED6, MEF2A, MEGF10, MEGF11, METTL15, METTL21A, METTL6, METTL8, METTL9, MFN1, MGRN1, MICAL3, MICU1, MID1, MIDEAS, MIEF1, MIMS2, MIS18A, MIS18BP1, MISO1, MIXL1, MKLN1, MKNK1, MLXIP, MMP26, MOAP1, MOB3A, MPHOSPH8, MRAS, MRM2, MROH1, MRPL52, MRPS10, MRPS25, MRPS27, MRPS7, MRTO4, MSH3, MSRA, MTG2, MTHFR, MTM1, MTMR1, MTMR9, MTNAP1, MTPAP, MVK, MVP, MYBBP1A, MYH11, MYO1C, MYO1E, MYO1H, MYO3B, MYO9B, MYOF, N4BP2, NAA40, NAALAD2, NABP2, NALF1, NANOGNB, NANOS1, NASP, NBPF1, NBPF15, NBPF20, NCAPD2, NCBP2, NCOA2, NDE1, NDRG3, NDUFA10, NDUFAF7, NDUFV3, NEBL, NEDD4, NEK4, NFAT5, NFX1, NGEF, NHLRC2, NIF3L1, NIP7, NIPAL3, NKIRAS2, NLRP11, NLRP12, NLRP13, NLRP4, NLRP5, NLRP9, NME6, NME7, NMNAT1, NOCT, NOL9, NOM1, NOP58, NOSTRIN, NOX5, NPC1, NPEPPS, NPM2, NR1H4, NR2C1, NR6A1, NRAS, NRCAM, NRG4, NSD2, NSMCE2, NT5C2, NT5DC3, NTN4, NUB1, NUCB2, NUDT15, NUDT4, NUDT7, NUP153, NUP155, NUP43, NUP58, NUP62, ODF2L, OGFOD1, OGFOD3, OGFR, OIP5, OPA1, OPA3, ORAI2, ORC1, ORC6, ORMDL2, OSBPL10, OSBPL1A, OSGEPL1, OTUD3, OTUD7A, OTUD7B, OTULIN, OVCH1, PACRGL, PAFAH1B2, PAFAH2, PAG1, PAICS, PAIP2B, PAK2, PAPOLA, PARD3, PARD3B, PARD6B, PARP16, PARPBP, PAWR, PBX1, PCDH11X, PCDH15, PCF11, PCLO, PCSK5, PCYOX1, PDCD7, PDCL, PDE1A, PDE6B, PDGFRL, PDK1, PDLIM3, PDPN, PEAK1, PEBP4, PECR, PEX11A, PEX2, PEX26, PFAS, PFDN5, PFKP, PGAM5, PGAP1, PGCKA1, PGPEP1, PGS1, PHACTR4, PHAX, PHEX, PHF20, PHF21B, PHF7, PHKB, PIAS2, PIGU, PIGW, PIGX, PIK3C2A, PIKFYVE, PIP4K2A, PIWIL2, PIWIL3, PJA2, PKD1L3, PLCB1, PLCD3, PLCE1, PLD6, PLEKHB2, PLEKHG1, PLEKHJ1, PLIN5, PLS1, PLXDC2, PLXNA4, PMS1, PNLDC1, PNMA8A, POLH, POLR1A, POLR1B, POLR1D, POLR1E, POLR2D, POLR2M, POLR3A, POLR3D, POLR3E, POLR3G, POMK, POPDC1, PPARA, PPARGC1B, PPFIA2, PPHLN1, PPIA, PPID, PPM1G, PPP1R13B, PPP1R14C, PPP2CA, PPP2R1B, PPP2R2B, PPP2R5E, PPP4R3A, PPP4R3B, PPP6R2, PRAMEF25, PRAMEF26, PRDM10, PRDM14, PRDM15, PRELID2, PREPL, PRIM2, PRKAR2A, PRKN, PRKX, PRPF4, PRR11, PRR14L, PRRT3, PRSS41, PRTG, PRUNE2, PRXL2A, PSMB2, PSMD5, PSMF1, PTEN, PTK2B, PTPN14, PTPN2, PTPRK, PTRH1, PUM2, PUS7, QRICH1, QRSL1, QTRT2, R3HDM2, RAB11A, RAB22A, RAB27A, RAB27B, RAB29, RAB33B, RAB36, RAB5A, RAB6A, RAB7A, RABGAP1, RABIF, RAD1, RAD23B, RAD54L2, RAF1, RALGPS1, RALGPS2, RANBP10, RAP1B, RAPH1, RASA3, RASGRF1, RAX2, RB1CC1, RBBP5, RBFOX3, RBM18, RBM3, RBM33, RBM34, RBM41, RBM48, RBM6, RBPMS, RBSN, RCOR1, REC114, REL, RFC1, RFC3, RFFL, RFK, RFWD3, RGMA, RHNO1, RHOBTB3, RHPN2, RIF1, RIMBP2, RIMKLA, RIOK3, RIPOR2, RIPOR3, RLIM, RMC1, RMI1, RMND1, RNASEH1, RND2, RNF11, RNF111, RNF115, RNF130, RNF135, RNF170, RNF216, RNF34, ROS1, RPAP2, RPH3AL, RPL37, RPL7L1, RPP14, RPP30, RPP38, RPS23, RPS3A, RPS6KL1, RRAS2, RRM2, RRP12, RRP15, RSL1D1, RSPH1, RSPO2, RSU1, RTF1, RTL10, RTN2, RUNDC1, S100PBP, SACK1E, SAMD4A, SAMHD1, SAV1, SAXO1, SCAF11, SCAI, SCARB2, SCFD2, SCIN, SCLT1, SCRN3, SCYL3, SDCCAG8, SDE2, SDHAF3, SDHAF4, SDK2, SEC13, SEC14L6, SEC16A, SEC22A, SEC22C, SEC23IP, SELENOT, SEMA3A, SENP5, SERAC1, SERGEF, SERINC1, SERINC3, SESN2, SETD1B, SETDB2, SFR1, SFT2D2, SGCD, SGK3, SGO1, SGPL1, SH2B3, SH2D4B, SHCBP1, SHE, SIAH1, SIGLEC10, SIKE1, SIN3A, SINHCAF, SIPA1L1, SIRAL2, SKA1, SKAP2, SKIL, SKP1, SKP2, SLA2, SLC11A2, SLC12A2, SLC12A8, SLC16A1, SLC25A16, SLC25A25, SLC25A32, SLC25A42, SLC25A6, SLC2A11, SLC2A3, SLC30A7, SLC31A1, SLC35B4, SLC35D1, SLC35E3, SLC35E4, SLC38A8, SLC39A11, SLC39A12, SLC3A1, SLC41A2, SLC46A2, SLC4A5, SLC52A1, SLC68A1, SLC6A16, SLC71A2, SLC8A1, SLC9A3, SLC9A9, SLU7, SMG6, SMURF2, SMYD4, SNAPC3, SNRNP200, SNRPC, SNRPD3, SNX27, SNX29, SNX5, SOAT1, SORCS1, SOX7, SPAST, SPMIP5, SPPL3, SPTLC1, SQOR, SREBF2, SRFBP1, SRSF10, SRSF12, SRSF4, SSH1, SSH2, SSR3, STAG1, STAT3, STEEP1, STIL, STK10, STK24, STK32B, STK35, STK38, STK4, STOM, STPG1, STX12, STX16, STX2, STX8, STYXL1, SUFU, SUGCT, SUGT1, SULF2, SUPT3H, SUV39H2, SVEP1, SVOPL, SWAP70, SYAP1, SYNE1, SYNE2, SYNGR1, SYNJ2BP-COX16, SYNRG, SYT11, SYT17, SYT2, SYTL3, TADA2A, TADA2B, TAF1, TAF11, TAF13, TAF1A, TAF1D, TAF8, TAOK3, TAS1R1, TASOR, TBC1D17, TBC1D20, TBC1D32, TBC1D9, TBCC, TBCD, TBL1XR1, TCAF1, TCAIM, TCEANC, TCEANC2, TCF20, TCF7, TCF7L1, TCFL5, TCN2, TCP11L1, TCP11L2, TDP1, TDRD1, TDRD3, TECTA, TEK, TENT2, TERF2, TESMIN, TEX14, TFR2, TGFBRAP1, TGOLN2, TGS1, THAP5, THG1L, THOC2, THRB, THSD4, TIAM1, TIAM2, TIPIN, TLE6, TM9SF1, TMED4, TMED5, TMED8, TMEM116, TMEM120B, TMEM127, TMEM128, TMEM154, TMEM169, TMEM179, TMEM181, TMEM184C, TMEM229B, TMEM245, TMEM248, TMEM254, TMEM268, TMEM41A, TMEM41B, TMEM50B, TMEM59, TMEM87A, TMEM97, TMOD3, TMPO, TMTC4, TNFRSF10B, TNFRSF1B, TNRC6B, TOMM70, TOP1, TOP1MT, TOP3A, TOR1B, TOX2, TOX4, TP53, TPK1, TPMT, TPTE, TRAF2, TRAM2, TRAPPC13, TRAPPC2, TRIM33, TRIM35, TRIM37, TRIM45, TRIM59, TRIO, TRMT10B, TRPC3, TRPM3, TRRAP, TRUB2, TSEN2, TSLIG2, TSN, TSNAX, TTC1, TTC8, TTC9C, TTF1, TTF2, TTLL9, TTPAL, TUBD1, TUBGCP4, TULP3, TUSC3, TXN2, UBA52, UBAP2, UBE2E2, UBE2G1, UBE2G2, UBE2S, UBE2V2, UBE2W, UBE3C, UBIAD1, UBN2, UBR2, UBXN2A, UBXN7, UCHL1, UGDH, UGT8, UNC93A, UNKL, UPB1, UPF2, URB1, USH2A, USP14, USP31, USP34, USP45, USP50, UST, UTP11, UTP20, UTP6, VAV3, VHL, VKORC1L1, VLDLR, VPS13B, VPS33A, VPS4B, VPS53, WAC, WDR31, WDR53, WDR7, WDR70, WDR73, WDR76, WDSUB1, WIPF2, WSB1, WSCD1, WWOX, XPO1, XRCC2, XRN1, XTBD1, XXYLT1, YARS2, YEATS2, YES1, YIPF4, YIPF5, YME1L1, YPEL1, ZBTB11, ZBTB24, ZBTB3, ZBTB43, ZC2HC1B, ZC3H18, ZCCHC4, ZDHHC7, ZFAND2A, ZFAND3, ZFP42, ZFP64, ZFP82, ZFP90, ZFPM2, ZFYVE1, ZFYVE19, ZFYVE9, ZHX3, ZIK1, ZMAT3, ZMYM5, ZNF101, ZNF106, ZNF114, ZNF136, ZNF14, ZNF160, ZNF19, ZNF223, ZNF28, ZNF280A, ZNF280C, ZNF284, ZNF320, ZNF329, ZNF33A, ZNF397, ZNF425, ZNF426, ZNF431, ZNF44, ZNF445, ZNF468, ZNF496, ZNF525, ZNF526, ZNF528, ZNF529, ZNF530, ZNF534, ZNF546, ZNF548, ZNF549, ZNF552, ZNF554, ZNF561, ZNF562, ZNF566, ZNF576, ZNF577, ZNF587, ZNF587B, ZNF595, ZNF611, ZNF620, ZNF622, ZNF639, ZNF641, ZNF652, ZNF655, ZNF662, ZNF665, ZNF669, ZNF677, ZNF682, ZNF701, ZNF716, ZNF723, ZNF724, ZNF738, ZNF747, ZNF761, ZNF764, ZNF765, ZNF770, ZNF772, ZNF773, ZNF776, ZNF808, ZNF813, ZNF814, ZNF827, ZNF835, ZNF844, ZNF845, ZNF850, ZNF879, ZNF880, ZNF91, ZNF93, ZSCAN21, ZSWIM7, ZXDC, ZYG11A

Column: 12864_2016_3115_MOESM2_ESM.xlsx-Table_S3-Unnamed_6
Genes (35): ABCC4, ARL13B, ARL6IP4, AZIN1, BLCAP, C22orf39, CMC2, DCAF16, HENMT1, ICA1, LYRM4, NANOGNB, NEK4, NSMCE2, NUDT7, OPA1, PMS1, POLR3G, PPHLN1, RALGPS1, RPP30, SCLT1, SLC3A1, SSH2, SUGT1, TCEANC, TMED5, TSEN2, TTF1, USP45, ZNF546, ZNF669, ZNF814, ZNF93, ZSWIM7

Column: 12864_2016_3115_MOESM2_ESM.xlsx-Table_S4-Unnamed_6
Genes (294): ACTMAP, ADAM19, AFF3, ALKBH4, ALOX15, ANKS4B, ARHGAP1, ARHGAP11A, ARL6IP4, ASB8, ATAD3C, ATF7IP2, ATG10, BCL10, BFAR, BIVM, BLOC1S3, BRCA2, C12orf43, C1orf174, C1orf210, C22orf39, C9orf85, CAMK1D, CCDC120, CCNB1IP1, CCNYL1, CDC6, CDCA7L, CDH1, CDH17, CDT1, CENPH, CENPL, CHEK1, CHST12, CHSY1, CHURC1, CLDN18, CNDP2, COMMD2, COPA, COQ10B, CORO2A, COX16, CPS1, CPSF2, CXCL16, CYB5B, DAND5, DCAF16, DDX19A, DENND4C, DHFR, DHTKD1, DIP2C, DNAAF10, DOP1B, DSN1, DUSP18, EIF2AK2, EIF2S3, EIF3I, EML4, EXOC3L2, FAAP24, FAM184B, FANCD2, FBXL13, FBXO27, FLCN, FLI1, FOXRED2, FRMD4A, GALNT6, GCLM, GGT6, GINS1, GLTP, GM2A, GNPTAB, GNS, GOLGA2, GOLPH3L, GPM6B, GSTCD, GTF2E1, GTPBP10, GTSE1, HJURP, HSDL1, IFT22, IL17RA, IL23R, IMMP1L, KATNAL1, KCTD20, KIAA1191, KIF11, KIF18B, KLHL8, KNL1, L2HGDH, LDHAL6A, LIAS, LIX1, LPP, LRRC47, LTO1, MAP3K15, MBOAT2, MCCC2, MCM4, MCM8, MCOLN2, MED18, MED6, METTL6, MISO1, MPHOSPH8, MRPL52, MRTO4, MSH3, NAA40, NCBP2, NDRG3, NDUFV3, NKIRAS2, NLRP12, NME6, NMNAT1, NOCT, NRAS, NSD2, NUB1, NUDT15, NUDT4, NUP43, NUP58, NUP62, OSGEPL1, OTUD7B, PACRGL, PAFAH1B2, PCDH11X, PDCD7, PDLIM3, PDPN, PECR, PEX26, PFDN5, PGAM5, PHAX, PHKB, PIGW, PIKFYVE, PIWIL2, PJA2, PLCD3, PLD6, PLEKHG1, PLEKHJ1, PLIN5, POLR1B, POLR1E, POLR3A, PPHLN1, PPIA, PPID, PRELID2, PRR11, PUM2, PUS7, QRSL1, R3HDM2, RAB29, RBM3, RBM34, RBPMS, RFFL, RFWD3, RHOBTB3, RHPN2, RIOK3, RNF135, RPH3AL, RPP14, RRM2, RSL1D1, RSPH1, RSU1, SAMHD1, SAV1, SCIN, SDCCAG8, SEC16A, SERINC1, SHCBP1, SIGLEC10, SIN3A, SIRAL2, SKA1, SLA2, SLC11A2, SLC12A2, SLC12A8, SLC25A32, SLC2A3, SLC3A1, SLC41A2, SLU7, SMYD4, SNAPC3, SNRNP200, SOX7, SPMIP5, SPTLC1, SRFBP1, SSR3, STAT3, STIL, STOM, STX12, SUGT1, SVEP1, SYNRG, TAF1, TAF11, TAF1A, TAF8, TBCC, TCAF1, TCF7, TCFL5, TDRD1, TERF2, TGS1, TMEM128, TMEM41A, TMEM50B, TMEM97, TNFRSF10B, TNFRSF1B, TOMM70, TOX4, TP53, TPMT, TRIM59, TRUB2, TSEN2, TSN, TUBGCP4, TUSC3, UGDH, USP14, UTP11, VHL, VPS13B, WDR31, WDR76, XTBD1, YARS2, YEATS2, YES1, YME1L1, ZFP42, ZFP64, ZNF136, ZNF14, ZNF160, ZNF280C, ZNF33A, ZNF425, ZNF426, ZNF44, ZNF468, ZNF525, ZNF526, ZNF528, ZNF546, ZNF549, ZNF552, ZNF577, ZNF587, ZNF595, ZNF641, ZNF682, ZNF738, ZNF747, ZNF761, ZNF764, ZNF773, ZNF808, ZNF814
